Paper: PMC12455877
Source: Rummagene, which extracts columns of genes from supplementary tables. Genes are given as human symbols even where the study used another organism, and not in the table's order.

Column: JEV2-14-e70163-s002.xlsx-Limma_Results_SupplFig8_KaWong-Unnamed_0
Genes (1427): ACO1 LRP1 UBA1 COL14A1 ARPC4 SLC39A10 COPA CBR1 EDIL3 KARS1 RPS3 CTNND1 LDHB MYO1F IQGAP2 VASP CBLN4 SYK TARS1 CAB39 CORO1A BPNT1 GLG1 STAT1 CCT2 DMBT1 SRSF6 CD151 DCXR SVEP1 SOD1 TRIM25 RECK PDGFRB APPL1 PPA1 CD46 XPO1 NOTCH1 CIB1 COL1A2 DCTN1 TBCA SRM ZNF614 NUCB1 RPS8 LAT2 TPR LTBP1 FRMPD1 PGM1 ATP2B1 EML2 AARS1 MDN1 GLO1 ANXA11 LGALS3 COL4A2 PRSS23 CAPN5 MYO1B PPP5C ITGB1BP1 IL34 TAGLN OLA1 EHD4 GANAB NT5E ABCE1 RPLP0 HGD GNB1 HAPLN3 SCARB2 IDH1 WNT5B NID2 SERPINE1 PSME2 RPS6KA3 TBC1D8B MLC1 MYCT1 CASP14 NPEPPS DSP S100A10 KPNB1 CD84 SRGAP2 ANGPTL4 AEBP1 VWF HBG1 AP3S1 SDK1 WNT5A MYO1D GNAI3 ANXA7 CD38 AOC3 SNX5 APEX1 HSP90B1 FAM20C ARHGDIB GARS1 EIF2S1 PRDX1 PHGDH RPL6 ARF3 TUBB EIF3L CHL1 EEA1 FTH1 TGFBI HNRNPU PAFAH1B3 FSCN1 GNE TRIM28 LAMB2 MARCKSL1 PRDX5 BHMT ARL3 RPL19 EIF4A3 PGP LARS1 HSPB1 EPRS1 FBN2 PSMB6 RPS18 CALHM5 APOE LANCL1 ACSL4 ITGB1 PRDX6 CORO1C NECTIN2 TOP1 NRP1 SEPTIN2 HLA-DPB1 PDIA6 SERINC3 RPL7 SLC44A2 PSAP CLEC11A A2M RHEB COL5A3 MFAP4 GPC1 SLIT3 ARHGAP1 ATP1A1 RPL24 CYB5R3 BKGD TPT1 GASK1B STC2 RPS3A DSTN FCGBP USP5 F10 PTPRZ1 PEF1 C1QTNF3 LYN ADD3 LAMA5 LASP1 AP1G1 KRT1 APOA1 COPS5 GNB2 GALM SLC29A1 SLC38A1 DCD SF3B3 DHX15 DEFA1 HTRA1 ITM2A COPB1 ABI3BP BST1 CASP6 F5 APLP2 EIF2S3 ZYX PTPRC NCK2 CHMP3 PLXNA1 RSU1 SH3GLB1 LAMC1 CDH11 GART CD37 ACAT2 ASPN AHCY KHSRP XRCC5 GREM1 NDNF ESYT1 LIMS1 HLA-C BLMH ALDH9A1 CAPN2 COPB2 PLTP CALM3 GALNS MAP2K2 CP RRM1 HSPA4 PSMA3 VAT1 ATP6V0D1 YWHAB TTLL12 NOTCH3 MVB12A STX11 APOM PARVB ALDOA HYOU1 ARHGAP4 UROD EIF3I FMOD HMGCS1 ITGB7 CAPZA1 KRT80 ARHGEF1 SLC3A2 PRKAR1A VNN1 C1R SRGN C3 RAP1A KNG1 BRD9 PTMA PKN1 TNN MFAP5 SHBG KRT16 ARF6 GNAQ ALCAM CAP1 DOCK10 VAMP8 NME1 RPL11 OSBP RASGRP2 CFH GNA13 NEDD4 NGLY1 H4C1 PODN PGLYRP2 STK26 ME1 RANBP1 PSMB1 RAC1 MANBA MYLK RPL27 FARSB BAIAP2 SLC2A5 IGFBP7 COTL1 SEPTIN9 EEF1G CD248 QSOX1 XPOT GBE1 TGFBR3 RPS20 SLC30A1 CD63 HGF LUM CLIP1 HSH2D SRSF1 QPRT COPS4 COL4A1 APEH SLC43A1 NANS HSPA1B JUP PLBD2 CSNK2A1 ARF4 BGN VTN PKHD1L1 EIF4A2 HPD AFM CLEC3B SERPIND1 CCT8 F13B THBS2 SEPTIN7 COL16A1 LYPLA1 PFKP KRT77 GPS1 NAA15 PPIA PSMC6 DYNC1I2 GP1BB ICAM2 FRY VPS4A PRPF19 RTCB AK1 MTHFD1 PTTG1IP NUCLEOLIN PSMA7 IPO4 SERPINE2 RPL10 C6 ADSS2 DEF6 ASS1 CAND1 YWHAH NCKAP1L SERPINC1 IL1RAP MPO FHL1 TAX1BP1 DDB1 SPOCK1 KIF5B PYGL EIF3CL ACTB PA2G4 SYNGR2 OMD LDLR PLA2G2D FAT4 HRG CTSG NPTX1 CACNA2D1 P4HB PGAM1 RTN3 ANPEP B4GAT1 FRYL ITIH1 ATP6V1A TLN1 IGFBP3 NOTCH2 SLC2A1 KCNAB2 IMPDH2 SNF8 PLSCR3 SLC35F6 CSRP1 YWHAE RAP2C AP2M1 CFL1 PPP1R7 MYL12B RAB27B FLNC AP2A1 TM9SF2 APOB GMFG STK10 PSMD14 CSF1 NCAM2 TFRC CTDSP1 CPNE2 STAB1 HEXB RETN KRT9 RPS6 EIF3A RAB4A MAGED2 FCER1G UGP2 DNAJA1 SNAP23 THBS4 PALM EIF5 THBS1 CTSC TNFAIP6 TMC8 CYBB CA2 S100A9 CCT6A KLKB1 VPS28 CTSB ITIH2 RRBP1 STAM TALDO1 TAGLN2 ELANE EPB41 PARP1 UTRN ATP6V1B2 F13A1 XPNPEP1 CTSZ SULT1E1 SF3B1 HSPA13 GET3 DNAJA2 AP2B1 RNPEP UBR4 SLCO3A1 CCBE1 DCTN2 HNRNPK PPIC DARS1 RPL17 PLAUR STIP1 LAMA3 AGRN TSPAN4 COL6A2 PSMD6 PAICS NHERF1 PCLO S100A13 HPRT1 FGB HNRNPH1 RAB35 SF3A1 SPRYD7 FN1 PGLS STXBP3 GNB4 TMOD2 DBI HP PKM ACLY PLSCR1 RAB5A PSMB3 GLIPR2 CMBL FGG GPC6 APOA4 ITGA2B MCM7 TGFB1 C8B CSK LAP3 ITGB3 PRKCB CEMIP C4BPA SNRNP200 BASP1 RAB1A GNPDA1 RAB14 GOLM1 SNX1 SH3BGRL VTA1 AGL MCEMP1 DDX17 PEPD CDC37 GNAS CPNE1 UBE2K DUSP3 FGA TBC1D15 ASL MAN1A1 AOC1 SERINC5 CSNK1G3 MRC2 BST2 CPQ MAMDC2 GGT5 MYH14 ECM1 CFI ACAN CCDC80 SGTA CSTA TUBB4B CDC42BPB STOM MME ADAM10 CNP ATP1B3 MVP CTPS1 MASP1 STX2 C4A ARCN1 CKB CAD ENO3 THY1 PDCD4 RAB31 PYGB PSMA4 APP RPL15 SULF1 SH3BGRL3 COMP CSPG4 MARCKS ANGPTL2 SLC7A5 CHRD UBA2 RPS24 CLTC PSMD11 RPL13A IGSF8 LRRC57 PPP1CA AKR1A1 DUT SPDL1 ACTR2 ADSL PSMD12 PLAC9 SHMT1 CORO7 COL6A1 RPLP2 SPARC ELOB NF2 CAPNS1 F9 STX3 RPL22 ATRN COPS6 S100A8 SERPINF1 TMSB4X DPT S100A6 SGCE PSMA5 GCA BMP1 LTA4H SLC1A4 GDI2 CD109 PTPN23 NID1 NIBAN1 MOXD1 CHST3 SYNCRIP SLC14A1 FLOT2 MIF VWA1 MAPRE1 NAT2 MAPRE2 PTGES3 SNX17 PGK1 ITGAV COL9A1 PCOLCE GNS CCT5 ZDHHC5 RHOA CALR ALDH8A1 TKFC PCBP2 HPCAL1 IHH COL2A1 GDI1 TUBA4A COL15A1 RHAG C5 PTK2B CNTN4 STAT3 STRAP AHSG CD47 COL5A1 EIF3D VPS37B RAB1B RAB10 TPP2 GLOD4 PDGFC RUVBL2 F11R RAB18 GSTM1 FBN1 GOLGA7 HGFAC SLC39A14 EXT1 APOC2 PCYOX1L GNG5 RPS23 SPN RAP2B CCT3 CYBRD1 P4HA1 EIF3B LCP1 RRAS VPS4B RPL5 RAB7A COL6A6 HSP90AB1 TSPAN14 TBCD ICOSLG SCARB1 MOB1B P2RY2 IGSF10 RAB2A RCC2 SRP54 SLC38A5 AZGP1 AFP PGD S100A4 TMED10 PLEC UTP4 ITGA6 RGN SBNO2 AP1M1 LOXL4 PLA2G7 DHX9 PRKAR2B GPX3 SND1 AMBP HNRNPA1L2 MYH9 B2M LTF MVB12B RELN TNIP1 ARHGDIA TNPO1 PRDX2 IST1 SERPINH1 CAPN1 USO1 CCT7 PTPN11 FH WASF2 SRI WDR26 PON3 PRKACA MCM5 MYO1C ANTXR2 BLVRB TM9SF3 TNIK QSOX2 IQGAP1 S100A11 PRKAR2A FAP MSN KIDINS220 ITGA3 PTPRK PSMC3 TKT ALDH1L1 TMEM214 KTN1 EEF1D PTPRS PPIB SSB MYL6 ITIH5 PSMD13 DOCK8 CLTB LTBP4 GABARAPL2 DDAH2 PDIA3 CD44 LTBP2 RPL28 ILK CNDP2 RAB32 UBA5 ARPC1B RARS1 SFPQ HEG1 GNAI2 LGALS3BP LAMA1 RUVBL1 CAT ALDH16A1 NQO1 KRT6A ART4 TLN2 VARS1 MYADM HGS HLA-DRB4 EEF1B2 MMP2 OGA STX7 ENG SLC1A5 LAPTM5 CD53 CHMP2A AKR1C2 GCLC CMTM6 C9 PCMT1 SLIT2 FST GMPPB DDX3X GRB2 GSTM3 NRBP1 DYNC1H1 COPG1 HLA-B CD59 LAMP2 COLEC12 ARRDC1 IGF2 CHMP4B RHOC GNG2 MDH1 ANXA2 CD4 DOCK2 FERMT3 ARPC2 ADAM17 PTPRF CD74 PSMD3 HMCN2 PTX3 MXRA5 TPI1 CDC42SE1 TAOK3 UCHL3 TNPO3 RAD23B ARF5 XPR1 LYZ SMC4 PICALM PDCD6 CUTA HSP90AA1 ENO1 COL3A1 KRT17 CYRIB ATG3 SRPX TUBB1 PRMT1 MRI1 SEMA4C RASA3 DPYSL2 ITM2B PAFAH1B1 LST1 RPL18 GSTA1 RPS11 SLC20A1 RPS9 PCNA SLC7A1 ASNS CSNK2B RAB5B COL12A1 FCGR1A UGDH CILP2 KRT2 SERPINB12 STXBP2 MAN2B1 WDR1 TSG101 SEPTIN11 ITM2C EMP3 ANK1 FAM234A ACTN4 KRT6B FLOT1 HNRNPD B4GALT1 SNX12 GCLM LCAT ANAPC1 CHORDC1 ZPR1 NCAM1 BSG B3GNT9 NSF ITGB2 LPL VIM DDX21 APOC3 KRT14 ESYT2 DCTPP1 SEMA4B DNM2 DCN FLT4 YWHAQ CD34 EPS15 ROCK1 SSRP1 DNM3 RPL34 PSMD8 SCFD1 CLTA DDX5 HLA-DPA1 SLC16A3 OGN COL1A1 RPL14 SERPINA7 HMCN1 YES1 HRNR SAR1A DNAJB11 LAMP1 PSMB5 NAP1L1 HSPG2 GSTM2 CUL3 PIP4K2A PAK2 MYH10 XYLT2 PLCB3 ANGPTL3 PREP ANXA4 MYO1G ESD ATIC CKM FNTA ACTR3 YARS1 CCAR2 EIF4A1 TIMP3 VCL CLDN11 RAB8A A1BG DSC1 SERPING1 PLVAP NIBAN2 RPL27A EFEMP1 ADGRG6 H1-4 KPRP ETF1 PKLR STX4 CLASP1 ADAMTS7 NPM1 LRCH4 VPS29 PSMC4 CACYBP SLC43A3 KRT5 SOD3 GMPS PFN1 DNMT1 GAPDH COPS3 ST14 GPX1 MON2 LAMB1 RPL35A ARPC3 NCSTN NOP56 RCN3 ANXA1 IGFBP2 EZR F11 TTYH3 H2BC13 POSTN COL8A1 IARS1 C16orf54 M6PR VCAN PSMC2 COL6A5 RPS12 CPM OLFML2B EEF2 FARSA RPL7A PLXDC2 YWHAZ RAB11B CHMP5 KIAA1549 COMT COL6A3 PZP LGALS1 PLA1A G6PD PPP2CA LAMA4 ATP6V1C1 MATN4 SNED1 PPT1 ALB EVPL PFAS PEBP1 DNAJC3 HLA-DRA MASP2 ITGB5 TGM3 CAPZA2 EIF3K COPS2 BROX PSAT1 UBE2M SUPT16H MOB3A MAT1A CAPZB NME2 HNRNPL HUWE1 RBBP7 MCM6 PDE5A DIP2B COL10A1 PLS3 SCAMP2 RAB5C XYLT1 PCBP1 SSC5D EXT2 SNRPE EFEMP2 AHNAK ITGA1 PECAM1 ARHGEF2 RGS19 NELL2 EEF1A1 ITIH4 FLNB PPP1CB BZW1 CNTN1 RPL12 HNRNPM HECTD3 OIT3 OTUB1 CD33 THOC6 KRT78 PRMT5 MCM4 SBDS RPL23 ICAM3 USP14 HBA1 PPP2R1A HNRNPCL1 DPP3 RPS25 RAB23 HSPH1 NRAS MFGE8 NTN1 AP1B1 ALDH1A1 EFTUD2 CPB2 ATP6V1E1 SPTBN1 RAB6A CD36 CTNNB1 EHD1 MATN3 RNH1 NAP1L4 CCN2 RPS2 MACF1 H2AX CRYZ PLCG2 PIP CD99 LMAN2 IGF2R CTNNA1 DPYD FAT1 RDX CD82 VPS35 HLA-A MCM2 COPS7B ALPL GCN1 NBEAL2 SDC4 DAGLB FSTL1 UPF1 NARS1 RFTN1 COL5A2 MARCHF3 CPD TNFAIP3 SEC31A COLEC11 P3H1 LGALSL CFAP100 RALA FERMT2 ANGPTL6 IPO7 NAPA GNA11 FASN TPM3 FLNA CANX FKBP9 MAP1B PCDH12 H2AZ2 GFPT1 ITGAL LDHA NAT1 ITGA11 GYG1 EIF3F COLEC10 NNMT ARG1 GGH ITGA7 ARPC1A PAG1 STAT5B RP2 PPP1CC RTN4 NUMA1 NRP2 PSMC1 SERPINF2 CLIC4 PSMD1 PAH EMILIN1 FABP5 PTPRA UNC13D PRG4 RPL36 F2 SMPD1 FKBP4 ARL6IP1 AGO2 HABP2 MAPK1 CDK1 PFDN6 PPP2R2A SPTAN1 NEO1 RPS4X AKR1C8 ADAMTS13 SLC4A1 SLC44A1 RPSA LPAR1 H3C1 TMEM119 CDC50A CDH13 FBLN1 ARL1 PRKDC FGL2 SDF4 PSME1 CLIC1 CAV1 RPS16 FBLN2 DIAPH1 CDC42 ANXA6 ATP2B4 H2BC21 LAMA2 YWHAG CHMP1B NPTN IPO5 ACTN1 EMILIN2 CRIP1 SDCBP AZU1 SLC38A2 FHOD1 ARPC5L UBA6 RPL4 COL18A1 MYOF STMN1 LMNA H3C15 RPS15A EPB41L2 VCP TG MPST CLSTN1 OSTF1 DNM1L NAPG DPP4 SLC5A6 ACE HSPA8 ITIH3 TSNAX SELPLG RACK1 ANP32B GC KRT10 THBS3 SNX6 ALDOC PSMB7 XRCC6 PSMD2 TUBB2A ICAM1 ECM2 PLOD3 RPL18A AMY1A TCP1 H1-5 ADH5 RHOF PRTN3 PRPF8 THAP4 PARK7 EHD3 RPLP1 CHMP1A HEPH LOXL2 ITGA4 C1S CHI3L1 GSTO1 FUCA1 SERINC1 PSMA6 TF HSPA5 PTGFRN BPGM C7 ARPC5 ADK RAB21 PGM2 SCUBE3 LITAF PTK7 ACTR1A SUB1 GALNT7 PTPRG CPN1 WARS1 RPL3 RAN PPARD ELMO1 PAPPA INPP5D MT1X SH3GL1 ITGA2 TNC PSMD5 EHD2 PPIH MACROH2A1 RPS5 APRT TMBIM1 ANXA5 CTSD MCM3 MITD1 OLFML3 DKK3 DNAJC5 PXDN RHOG PLG PPIE PSMA1 PI4KA CD81 ITGA5 GSN CSE1L GYS1 PLXNB2 HAPLN1 GRN VCAM1 APOH GSTP1 CCT4 TXN DSG1 CRTAP LMNB1 NUTF2 TNXB MATN1 GALK1 MAP4K4 PLOD1 RPS28 PSMC5 GPI CD9 PDCD6IP TNK2 ACOT7 ENAH PTPN6 KPNA2

Column: JEV2-14-e70163-s004.xlsx-Unique_EV-Gene
Genes (599): GIPC1 PKLR PIK3CA PTPRZ1 SLC20A1 GBA3 LCAT CKM PAIP2 ALCAM SLC1A3 CHST3 TTLL5 EXT1 BTN3A1 IFT122 SPRED2 TNFRSF10B NOTCH2 FBXW11 NBEA MYO1B HMCN1 TMEM94 ACHE ADAM15 CNR2 DLL1 TUBB4A ATP2B3 ATP1B1 ABHD5 HSPA2 BST1 DEPDC7 THBS1 ENPP2 ATP11C TIE1 RTN4RL2 DIP2A SLC29A2 PTPRF CSPG4 RAP2A BPGM PSMG4 LAMC1 PTPRS MINK1 CBLB PIP APLP2 COL23A1 PRXL2B IFITM3 CLU FGL1 PCDHGC3 SEPTIN5 SDC4 ENTR1 SPATA2 CALML3 CLDND1 VCAN RGN NTSR1 SEMA3G INPP5B SLC8A1 ATP5MC1 LAMB2 STXBP5 OGFOD2 SERINC2 CRTAC1 PM20D1 EHD3 ADIPOR1 RAB20 COL21A1 DAAM1 MFGE8 AEBP1 PSEN1 USP12 AKR1C1 COL6A1 SLC66A1 ANPEP CNNM4 RSPRY1 PTK7 BHMT DEGS1 STK25 VWF SIGLEC7 FAM174C SPRY2 POF1B HPD RHOF PBLD APOB SREBF2 TSPAN33 IFIT5 FCER2 H2AC21 WASF1 PVR ADGRE2 FCGRT LEFTY1 GALNT5 LLGL1 SLAMF6 TAGLN MPZL1 OLFML3 AIDA SLC2A9 UBL3 USP6NL MAN1A1 LDLR SLC9A1 LRRC7 CHM SFT2D2 MMP2 AQP1 ZDHHC18 ALDOB FAT4 UBTD2 FN1 ADAM9 ARL15 PGAM4 PDE5A RAB37 B4GAT1 JCHAIN CXCR4 TAGLN3 CDH13 SERPINB4 COMP KCTD3 SLCO4A1 PRG4 SLC39A6 HEPH SEC14L2 TAX1BP3 KIF23 SPON1 AGRN PLTP LGALS7 EHD2 THBS4 P2RX7 CRABP1 PPP2R3B TRIM35 PLEKHB2 C8A SUSD3 UBFD1 TYRO3 DIRAS1 LTF SIGLEC9 CENPE MACF1 TIPE1 SPP2 MASP1 CNTN5 LAMA3 NRP1 NEDD4 MICAL3 COL1A1 CLCN3 FAM20C TG GPRC5C S1PR4 GAB1 CA3 MEI1 PLK1 RNF149 MUC1 FMOD WDR20 POSTN DPYSL3 IFNGR1 ULBP3 COLEC10 CD36 NDEL1 SEC14L1 EMILIN3 EPHA4 EFEMP1 GPN3 SCAND3 MYL3 PKP1 TLR2 F8 HP SLC5A6 SEMA6D SERPINB3 C16orf54 COL9A1 TGM3 DDAH1 PPL COL1A2 DLG1 CDH6 PARVA NHERF2 ARHGEF39 TMED8 PCDH12 CFB NANP PTPRD PAH B4GALT1 DSC1 GAREM1 CIB1 MST1 HLA-DRB3 CHL1 C4A OGN C3 SLA SLC7A2 CCNY TSPAN4 ENTPD1 TNC TECPR1 EXT2 GAB3 WASHC1 MASP2 MYOC MAP2K5 COL6A3 SCIMP SLC9A6 CFL2 ANKRD54 SLC43A1 SERINC3 SEMA7A EMP3 FBXL8 MET KPRP RBM47 APH1A AXL GSTA1 QSOX1 RASAL2 MFAP2 SLC19A1 CALD1 RELL1 PPP1R16B ANTXR2 TGFBI PLD1 ATRN UEVLD AKR1D1 CX3CR1 THBS2 FGG ZDHHC20 ABHD17A SLC38A5 METTL9 PARVB XPR1 SERPINI1 ICAM2 RAPGEF2 ADCY7 ALDH1A1 IGSF8 IL6R SEMA4B PLXNC1 NOTCH1 GPC1 SDC2 NRXN1 EVI2A ITGAV C2 SLC26A6 SLC11A2 CFH TGFBR3 DESI2 VASN IGSF10 DAPK2 FAT3 CLEC2B FERMT2 LILRB2 SLC12A4 LNX2 FAP UPP2 ST14 GSTA3 TTYH2 PACSIN3 CTDSP2 WWP1 LPL IL1RN MAT1A WASHC2C ADAMTS13 SERPINC1 GNA15 CRABP2 CLCN6 IGFALS CNTN1 GNA12 SFT2D1 EPHB2 FBLN5 MEAK7 AOC3 TMC6 TNK2 CD101 RNF14 CLSTN1 SEMA6C PLS1 TMEM132C ANGPTL3 A2ML1 CDH11 SPPL2A ANKLE1 PPP3CC LAMTOR4 LILRB3 ARL6IP1 NEO1 SLC23A2 KLHL6 RCN3 TSPAN14 EFEMP2 KRT6B RRAGB CDSN MGRN1 BTN2A1 SMIM7 CTSV XYLB FLVCR2 SEMA3A PRAG1 KCNN4 NF1 AURKB STK16 CDCA8 MCEMP1 VCAM1 SERINC5 RBP1 DUSP22 MTMR12 EMILIN2 THBD PPP1R16A TBC1D10A MAMDC2 BIRC5 NFASC TTYH3 FAM78A HGD SIRPB1 CAMK1D HAL PELI2 ATP13A3 TJP2 NECAP1 NRCAM LAMA2 QPCT ATP1A3 UBASH3B NQO2 PDGFRB HSH2D MRAS MLC1 COL12A1 FGFRL1 ROBO1 SOS2 FCGR2C C1QTNF3 IL10RB COL10A1 CACNA2D1 RECK PLSCR3 C19orf38 NPL PKHD1L1 CD244 LY9 FKBP9 CCR2 ASAP2 IPCEF1 ALDH7A1 PLAU KRT1 PTP4A1 LRRC8A RELN SIGIRR FAT1 PHYHD1 DCUN1D3 YIPF6 ICOSLG PLCXD1 APOC2 TRAF7 GNA11 ALPL SELPLG MYF6 PLXDC2 BSN FZD2 CDH15 LTBP4 SUSD1 CFAP100 MTMR10 SLC6A6 GDPD5 THBS3 FAM234A STON1 INCENP H2BC9 GUCY1B1 NOTCH3 ECE1 PPIC LRP1 MATN3 H3C1 TSPAN32 RFK CLDN23 FAS LIPG CXCR2 CTDSP1 F9 TSPAN31 FBXO9 CDS2 CLSTN2 ICAM1 P2RY2 NID2 ESPN CALHM2 NUMB GRAP ANGPTL2 FLVCR1 TNFAIP3 UROC1 DOCK4 SLC2A5 DAPK3 ANLN VPS37C PTPRO TMEM63B NID1 HAUS8 TGM1 HK3 MVB12B LCN1 GPX3 NOAZFP OAF RALGAPA1 RHBDF2 HRAS RNF130 RIT1 GPLD1 ENO3 GAB2 FERRY3 DNASE1L1 ORAI2 PILRA ACE FMNL3 IFNAR2 HMCN2 GSDMA NRP2 CYTH1 PTPRM S100A16 BMP1 GYPC TANGO6 HPX EVA1B CMTM7 HECTD1 KRAS TMC8 ITGAX COL6A2 SLC44A2 SLC5A3 ERMAP ARF3 PLVAP H2BC3 F10 KIF21B TNXB MICALL2 IFNAR1 PLCD1 COL2A1 CSNK1G2 SEMA3F RAP2C CD276 RBP4 YES1 LGALSL PCDH17 SNX9 SNX33 SLC20A2 HYAL2 ATP7A DMBT1 ITGA6 ORAI1 SCUBE1 C8B CABLES1 RHOC SPATA2L HSPG2 CD300A EFNA5 CHST14 LAMB1 TAF1L
